Paper: PMC9243233
Gene lists read by software from the paper's tables and supplementary files (Rummagene). Names were converted to human gene symbols, whatever the organism studied; row order is not kept.

Column: fcimb-12-856633.nxml--Gene
Caption: IL-10 and TGFβ1 genes in lung tissue. The gene primer sequences were shown in **Table 1**  The primer sequencesTNF-αIFN-γIL-6IL-2FOXP3IL-17IL-10TGFβ1β-actin
Genes (5): IL6, IL2, IL17A, IL10, FOXP3
